Paper: PMC9225760
Gene lists read by software from the paper's tables and supplementary files (Rummagene). Names were converted to human gene symbols, whatever the organism studied; row order is not kept.

Column: TEMI_11_2086070.nxml--Cytokine_chemokine
Caption: phases were based on the Wilcoxon rank-sum test (Table 1) and its pairwise extension (**Table 2**)  Comparison of levels of cytokines/chemokines in serum and cerebrospinal fluid in 25 patients with the initial and second (meningoencephalitic) phase of tick-borne encephalitisGM-CSFIFN-αGRO-αIL-10IL-15IL-1RAIL-1βIL-6IL-8MCP-1MIP-1αTNF-αVEGF-ACXCL11CCL19IFN-βIFN-γIL-2CXCL10CXCL9IL-4IL-17AIL-21IL-23IL-27CXCL13CXCL12BAFFAPRIL
Genes (15): CXCL11, TNFSF13B, IL2, IL17A, CCL19, CXCL10, CXCL12, IL15, IL27, CCL2, CXCL13, IL6, IL4, CXCL9, IL10
